Paper: PMC11839550
Gene lists read by software from the paper's tables and supplementary files (Rummagene). Names were converted to human gene symbols, whatever the organism studied; row order is not kept.

Column: 12672_2025_Article_1905.nxml-Table_2-Gene
Genes (6): ATXN2, HLA-DQA2, THBS2, HLA-DQA1, CSMD1, PHTF1
